Gene lists read by software from the paper's tables and supplementary files (Rummagene). Names were converted to human gene symbols, whatever the organism studied; row order is not kept.

Genes (6): NXPH2 KCNK7 SLC17A3 SIAH3 VARS2 MRPL28
Column: 41398_2021_1225_MOESM1_ESM.docx-2-Gene
Caption: were found to be presently suffering from SAD as a primary diagnosis. Supplementary Table **S1**  Supplementary Information

Genes (17): PSMD5 RUNX1 PIWIL1 PDXK RUFY1 CRTC1 SLC6A18 TMEM175 PNLDC1 RNF39 TNXB PTPRN2 GRM2 DIP2C MRPL28 C2CD2L PTPRE
Column: 41398_2021_1225_MOESM1_ESM.docx-4-Gene
Caption: were found to be presently suffering from SAD as a primary diagnosis. Supplementary Table **S1**  Supplementary Information

Genes (6): SLC17A3 C2CD2L TNXB MRPL28 SLC43A2 SIAH3
Column: 41398_2021_Article_1225.nxml--DMR

Paper: PMC7862482
